Source: Rummagene, which extracts columns of genes from supplementary tables. Genes are given as human symbols even where the study used another organism, and not in the table's order.

Genes (5): GAPDH MOG MSI1 NKX2-2 SOX2
Column: 41420_2018_91_MOESM1_ESM.docx-1-OLIG2
Caption: in a black humid chamber. Antibodies used in this study were listed in Table **S2**  Supplemental materials

Genes (1556): AASS ABCB7 ABHD17B ABHD17C ABLIM1 ABTB3 ACACA ACAD8 ACADM ACAT2 ACBD7 ACOT13 ACSM3 ACTA1 ACTN3 ACVR1B ADA2 ADAMTS19 ADAMTS4 ADCY1 ADD3 ADGRG2 ADGRG5 ADGRL1 ADGRV1 ADNP ADNP2 ADSS1 AEBP2 AEN AFMID AGTPBP1 AHCTF1 AHCYL2 AHSP AIF1L AKAP1 AKAP17A AKAP7 AKIRIN1 ALDH1B1 ALDH3A2 ALDH4A1 ALDH6A1 ALDH7A1 ALDOC ALG6 ALG8 ALOX15B ALPL AMD1 AMOT AMT ANAPC1 ANGEL2 ANK3 ANKLE1 ANKRD10 ANKRD35 ANKRD46 ANKS1A ANO1 ANOS1 ANXA3 AP1M2 APEH APEX1 APOC1 APOE APOO APTX ARAP3 ARFGEF1 ARG2 ARGLU1 ARHGAP19 ARHGAP33 ARHGAP42 ARHGEF16 ARHGEF35 ARID1A ARID2 ARID3A ARID3B ARK2C ARL2 ARL5A ARL5B ARL6IP1 ARL6IP6 ARMCX1 ARMCX5 AS3MT ASGR1 ASMTL ASTN1 ASTN2 ATG4C ATIC ATP1A2 ATP1B1 ATP1B2 ATPAF1 AURKA AUTS2 B3GNT2 B4GALT5 BAIAP2L1 BAIAP2L2 BAZ2B BCCIP BCKDHA BCKDHB BCL11A BCL2L12 BCL6B BCL9 BCOR BEND3 BEND4 BEX1 BEX2 BEX4 BLM BMP2 BMP7 BMPR1A BNC2 BNIPL BOD1 BPHL BRD7 BRIX1 BSCL2 BST2 BTBD17 BTBD3 BUB1 BUB1B BUB3 C1QBP C2CD5 CA14 CA2 CACHD1 CACNA2D2 CADM2 CADPS2 CALCB CAMKV CAND1 CAPN6 CAPRIN1 CARD11 CARHSP1 CARMIL1 CASK CASP3 CASP6 CBR4 CBS CBX2 CCAR2 CCDC112 CCDC117 CCDC136 CCDC138 CCDC152 CCDC88C CCKBR CCNA2 CCNB1 CCNB1IP1 CCNB2 CCNC CCNF CCNG1 CD19 CD1D CD200 CD24 CD2AP CD74 CDC14B CDC20 CDC25A CDC25C CDC50B CDC7 CDCA5 CDCA7 CDH1 CDH3 CDK5R1 CDO1 CDS1 CDT1 CEBPZ CELSR2 CELSR3 CENPA CENPF CENPH CENPU CENPV CEP70 CEP72 CFDP1 CGN CGNL1 CHCHD4 CHD1L CHD7 CHEK1 CHEK2 CHGA CHMP2B CHN1 CHORDC1 CHST4 CHST7 CHST9 CIAO2A CIB2 CIPC CKAP2 CKMT1A CKMT1B CKS1B CKS2 CLCNKA CLDN1 CLDN10 CLDN11 CLDN12 CLDN14 CLDN3 CLDN6 CLDN7 CLDND2 CLIC6 CLPX CLTRN CLYBL CMAS CMTM4 CMTM8 CNBP CNDP2 CNFN CNMD CNOT1 CNTN1 CNTNAP2 COBL COCH COL4A6 COL9A1 COMMD10 COMT COPG2 COQ2 COQ3 CORO2A COX7C CPM CPSF4 CPSF6 CPT2 CPVL CR2 CRABP1 CRACD CRACR2B CRB3 CRBN CRIPTO CRKL CRLF3 CRMP1 CRYM CSTF3 CTCFL CTNNBIP1 CTPS2 CTSC CTSH CTSV CTXN1 CUX2 CUZD1 CWC27 CWF19L2 CXADR CXCL5 CYB5A CYB5R2 CYFIP2 CYP26A1 CYP2S1 CYP4X1 CYP51A1 CYRIB CYYR1 DAPK1 DARS1 DBNDD1 DCAF7 DCLK1 DCP2 DDIT4L DDR1 DDX18 DDX21 DDX25 DDX28 DDX3X DDX55 DENND11 DEPDC1B DESI2 DGKB DHCR24 DHCR7 DHDH DHRS11 DHTKD1 DHX15 DHX36 DIAPH2 DIPK1B DIS3L DKC1 DLGAP5 DLK1 DLL1 DLL3 DMKN DNA2 DNAJB6 DNALI1 DNMT3B DOCK2 DPEP3 DPH2 DPH3 DPH5 DPH6 DPPA4 DPY30 DPYSL3 DSC2 DSCC1 DTNA DUSP16 DUSP6 E2F5 EAF1 EARS2 EBPL ECHDC3 EDNRB EEF1A2 EEF1E1 EEIG2 EFHC2 EFHD1 EFNA1 EFNA4 EFNB3 EGLN3 EHD4 EIF1B EIF2S3 EIF4B EIF4E EIF4E3 EIF4EBP2 EIF5A ELAPOR2 ELMO1 ELOVL4 ELOVL6 ENOPH1 ENPP1 ENPP5 EPCAM EPHA1 EPHA4 EPHB1 EPHX3 ERBB3 ERCC6L ERICH1 ERMP1 ESCO1 ESD ESPN ESRP1 EWSR1 EXOC2 EXOSC3 EXOSC7 EXOSC8 EZR F11R F2RL1 FAM117B FAM133B FAM135A FAM162A FAM162B FAM174B FAM184A FAM234B FANCD2 FANCG FANCL FASN FAT3 FBL FBN3 FBXO11 FBXO2 FBXO21 FBXO28 FBXO30 FBXO45 FBXO46 FBXO5 FBXW7 FDFT1 FERMT1 FGF11 FGF13 FGFBP3 FGFR4 FHDC1 FIG4 FILIP1 FKBP1B FKBP3 FKBP4 FLVCR1 FLVCR2 FNBP1L FOXA3 FOXO1 FRAS1 FRAT2 FREM2 FRZB FUBP1 FXR1 FXYD6 FZD3 G2E3 G3BP2 GABRA5 GABRB3 GADD45G GAL GAL3ST3 GAR1 GARIN5A GART GATB GATM GCA GCH1 GCHFR GCLC GCNT2 GCSH GDF3 GFPT2 GGA2 GLB1L3 GLDC GLIPR1L1 GLMN GMNN GNG4 GNG7 GNL3 GNPDA1 GOLIM4 GOLPH3L GPC2 GPC3 GPC4 GPM6B GPR160 GPR19 GPRASP2 GPRASP3 GPRC5C GPRIN2 GPX3 GRAMD1A GRB7 GRHL2 GRM3 GRM8 GRPR GRTP1 GSPT2 GSR GSTO2 GSTT1 GTF2E1 GTF3C2 GTF3C3 GTPBP6 GUCA1A GYG2 H2BC9 H3-3A HACL1 HADH HAS3 HDAC2 HDDC2 HDGFL3 HDHD2 HDHD5 HEATR1 HELLS HEPH HERC2 HERC5 HES6 HESX1 HEY2 HIBCH HIC2 HJURP HK2 HLA-DOA HLA-DRA HLA-DRB1 HMGA1 HMGB1 HMGB2 HMGB3 HMGCR HMGCS1 HMGN1 HMGN5 HMMR HMX2 HNRNPA0 HNRNPAB HNRNPC HNRNPD HNRNPH1 HNRNPH3 HNRNPLL HNRNPU HOMER1 HOMER2 HOOK1 HPS3 HRC HS6ST2 HSD11B2 HSD17B12 HSD17B4 HSPA1B HSPA2 HSPA4 HSPE1 HTATIP2 HTR3A HYLS1 IAH1 ICA1 ICE2 IDH1 IDO1 IFITM1 IFNLR1 IFT74 IGDCC3 IGF2BP2 IGF2BP3 IGFBP2 IGSF1 IGSF21 IGSF3 IGSF5 ILF3 IMP3 IMPA1 IMPA2 ING1 INO80D INSIG1 INTS2 INTS8 IPO11 IQGAP2 IRS1 IRX2 ISCA1 ISCA2 ISOC1 ISYNA1 ITGA6 ITLN2 ITM2A JADE1 JADE3 JAKMIP2 JARID2 JMJD1C JPH1 JPH4 JUP KAT7 KBTBD11 KBTBD7 KBTBD8 KCND2 KCNG3 KCNJ2 KCNK1 KCNK12 KCNMB4 KCNN2 KCNQ2 KCNS1 KCNS3 KCTD14 KCTD8 KDM1A KDM2B KDM3A KDM3B KDM5B KDM6A KDR KHDRBS1 KHDRBS3 KHSRP KIF11 KIF18A KIF1A KIF1B KIF20B KIF21A KIF22 KIF2C KIF5C KIT KIZ KLHDC9 KLHL13 KLHL3 KLHL4 KLHL7 KLLN KMT5B KPNA2 KRAS KRT19 KRTCAP3 KYAT3 L1TD1 L2HGDH L3MBTL3 LAD1 LAMA1 LAMC3 LAPTM4B LARGE1 LARP1B LARS2 LAS1L LBR LCK LCMT1 LDB2 LDHB LDLR LEFTY1 LEFTY2 LFNG LGALSL LHPP LIG3 LIN28A LIN28B LINGO1 LIPG LMO3 LMTK3 LNX2 LONRF1 LPAR2 LPAR4 LRAT LRATD2 LRBA LRCH2 LRIG1 LRIG2 LRP8 LRPPRC LRRC1 LRRC47 LRRN1 LRRN2 LRRTM4 LSM2 LSM3 LSM4 LSM5 LSM6 LTA4H LTV1 LYAR LYN MACROH2A2 MAD2L1 MAD2L2 MAF MAFB MAGEE1 MAL2 MAMDC2 MAOA MAP3K4 MAP4K1 MAP7 MAPK13 MAPK6 MAPKAPK3 MAPKAPK5 MARCHF7 MARCKSL1 MARS2 MARVELD2 MARVELD3 MATK MBD2 MBP MCM3 MDC1 MDH1 MDK ME2 MED14 MED28 MED30 MED4 MEGF10 MELK MERTK METAP1 METTL21A METTL5 MEX3C MGAT4C MGMT MGST1 MID1IP1 MIX23 MLF1 MLLT10 MMD MMP23B MMP25 MND1 MOB3B MOB4 MOCOS MRPL11 MRPL16 MRPL39 MRPL42 MRPL50 MRPS26 MRPS27 MRPS30 MRPS31 MRPS6 MRPS9 MRS2 MSH2 MSH6 MSI2 MSMO1 MT1F MT1G MT1H MT1X MTA3 MTAP MTARC1 MTF2 MTFP1 MTMR12 MTMR14 MTMR7 MTREX MUTYH MYB MYCN MYLIP MYO10 MYO5C MYOZ1 MYOZ3 NAA15 NAA16 NAE1 NAMPT NANOG NAP1L3 NAPRT NARS2 NASP NAT10 NBEA NBEAL2 NCK2 NDC1 NDN NDRG4 NEBL NECAB1 NEFM NEK2 NELL2 NEMP1 NEO1 NES NET1 NFE2L3 NFX1 NFXL1 NICN1 NIF3L1 NINL NIPSNAP1 NKD2 NLGN4X NLK NLRP2 NMRK2 NMU NOAZFP NOL11 NOP53 NOP58 NOS3 NOTCH1 NOVA1 NPC2 NPFFR2 NPTX1 NPTX2 NPW NPY5R NRROS NRXN2 NSDHL NSG1 NSMCE4A NSUN7 NT5DC1 NTAQ1 NTS NUCLEOLIN NUDCD2 NUDT10 NUDT11 NUDT15 NUDT21 NUDT7 NUP107 NUP133 NUP153 NUP160 NUP205 NUP35 NUP37 NUP54 NUP62CL NUP88 NUSAP1 NYNRIN OCIAD2 ODAD3 OIP5 OLFM1 ORC2 OSBPL10 OTUD6B OTX2 OVOL2 P3H2 PABPN1 PACSIN1 PAFAH1B3 PAICS PAIP1 PAK1 PALD1 PAN3 PANK1 PAPSS1 PAQR8 PARD6A PARD6G PARP1 PAXIP1 PBX1 PBX3 PCCA PCCB PCDH20 PCED1B PCMTD2 PCNX2 PDCD2 PDCD2L PDCL3 PDE3B PDE9A PDK3 PDPN PECR PELI1 PELI2 PERP PEX7 PFAS PFKFB3 PFKFB4 PFKM PGBD5 PHACTR4 PHC1 PHF14 PHF21B PHF3 PHF5A PHIP PHLDA1 PHOSPHO2 PIAS2 PIGN PIK3C2A PIM2 PIMREG PIP4P2 PIR PITPNC1 PKIA PKIB PLA2G10 PLA2G3 PLA2G4C PLA2G7 PLAAT1 PLAAT3 PLAGL2 PLCG2 PLCH1 PLCXD1 PLEKHA5 PLEKHG3 PLEKHH1 PLK1 PLK4 PLP1 PLPP6 PLPPR1 PLS1 PMAIP1 PMEL PMPCB PNCK PNISR PNMA3 PNMA8A PNO1 PNRC2 POC1A PODXL POLA1 POLE2 POLQ POLR1D POLR3E POLR3G POU3F1 POU5F1B PPAT PPID PPIL1 PPM1B PPM1E PPM1H PPP1CB PPP1CC PPP2R2B PPP2R2C PPT1 PRAG1 PRIM1 PRIM2 PRKCB PRKCI PRKCQ PRKCZ PRMT3 PRMT6 PROM1 PRORP PRPS1 PRPSAP2 PRSS16 PRSS8 PSIP1 PSPC1 PSRC1 PTBP2 PTBP3 PTGES3 PTGFRN PTH2 PTMA PTPN4 PTPRD PTPRF PTPRG PTPRZ1 PTTG1 PUM1 PUM3 PUS1 PUS7 PUS7L PXYLP1 PYM1 QPRT QRICH1 QTRT2 RAB11FIP1 RAB17 RAB25 RAB38 RAB3C RAB3IP RAB5A RAC2 RAD51AP1 RALGPS1 RAP1GAP RAP1GAP2 RAPGEF5 RARRES2 RASIP1 RASL11B RBBP4 RBBP7 RBM12 RBM14 RBM15 RBM17 RBM26 RBM3 RBM47 RBMX RBPMS RBPMS2 RCAN2 RCBTB1 RCBTB2 RCC2 RCHY1 RCN2 RCOR2 REC8 RFC4 RFFL RFWD3 RFX7 RGMA RGS16 RGS17 RGS2 RHBDL3 RHOU RHPN2 RIDA RIMKLA RIMS3 RIPOR2 RMI1 RNASET2 RND2 RNF130 RNF138 RNF144A RNF175 RNF38 RNF44 RNFT2 RNMT RNPS1 RPA3 RPAP3 RPIA RPL13A RPL14 RPL15 RPL34 RPL39 RPL39L RPRD1A RPRM RPS17 RPS24 RPS29 RPS6KA1 RRS1 RSBN1 RSRC2 RTKN RTN1 RTN4R RUMY1 RUMY4 SAAL1 SACK1D SACK1H SACM1L SAFB SALL1 SALL2 SALL3 SALL4 SAP130 SARS2 SAT1 SBK1 SC5D SCAND3 SCAP SCD SCG3 SCG5 SCLY SCNN1A SDHAF3 SDHC SEC14L5 SEC61A2 SECISBP2 SELENOP SELENOV SEMA4B SEMA4D SEMA6A SEMA6B SEPHS1 SERBP1 SERPINB1 SESN1 SET SETMAR SEZ6L2 SFPQ SFRP1 SFRP2 SGSM1 SH2D3C SH2D5 SH3BGRL2 SH3GL2 SH3GL3 SHMT1 SHPK SHROOM3 SHTN1 SIAH1 SIN3A SINHCAF SIRT1 SIRT5 SKP2 SLAIN1 SLC11A2 SLC16A10 SLC16A14 SLC16A9 SLC25A13 SLC25A15 SLC25A4 SLC25A6 SLC27A2 SLC29A1 SLC29A2 SLC2A1 SLC2A3 SLC2A8 SLC33A2 SLC35B4 SLC35E3 SLC35F1 SLC35F2 SLC37A1 SLC37A4 SLC38A4 SLC38A9 SLC39A10 SLC44A1 SLC5A6 SLC7A3 SLC7A8 SLC8A2 SLITRK4 SLTM SMARCA4 SMARCA5 SMARCAD1 SMARCC1 SMARCD1 SMC6 SMPDL3B SNCA SNN SNRNP40 SNRNP48 SNRPA1 SNRPD1 SNRPF SNRPN SNX10 SOCS2 SORBS1 SORD SOX11 SOX13 SOX2 SOX21 SOX3 SOX4 SOX8 SP4 SP8 SPAST SPC25 SPECC1 SPHK2 SPIN3 SPINT2 SPON1 SPRY1 SPRY2 SPRY4 SQLE SRBD1 SRPK1 SRSF1 SRSF2 SRSF3 SRSF7 SS18 SS18L2 SSB SSBP2 SSBP3 ST3GAL6 ST6GAL1 ST6GALNAC3 STAG2 STAU2 STC1 STK26 STMN1 STMN2 STOML2 STOX1 STOX2 STRADB STRBP STX3 SUGP2 SUMO1 SUMO2 SUPT20H SUSD2 SUV39H1 SVBP SYT13 SYT4 TAC3 TACC2 TACC3 TADA1 TAF4 TAF4B TAF5 TAF8 TAF9B TAGLN3 TBC1D16 TBC1D4 TBPL1 TC2N TCEAL2 TCEAL7 TCERG1 TCF12 TCF7L1 TDG TEAD2 TENT5B TERF1 TESK2 TET1 TEX10 TFAM TFAP4 TFB2M TFF3 TGIF1 TGIF2 TGS1 THAP1 THBS4 TIMCC TIMM8A TJP2 TJP3 TKT TLCD1 TLE1 TMA7 TMC6 TMEFF1 TMEM108 TMEM125 TMEM132B TMEM135 TMEM145 TMEM158 TMEM177 TMEM178A TMEM216 TMEM31 TMEM64 TMEM70 TMEM97 TMEM98 TMPO TMPRSS2 TMSB15A TMT1A TMTC4 TNFRSF21 TOM1L1 TOMM20 TOMM22 TOMM6 TOP1MT TOP2A TOP2B TOPORS TOX3 TP53BP2 TPD52 TPM3 TPP2 TRAPPC6A TRERF1 TRIB1 TRIL TRIM24 TRIM33 TRIM36 TRIM71 TRIM9 TRIML2 TRMT10C TRMT11 TSC22D1 TSPAN12 TSPAN13 TSPAN33 TSPAN6 TSPAN7 TSPYL5 TSTD1 TTC9 TTF2 TTK TTYH1 TUBA4A TUBB2B TXNDC12 TXNDC16 UBE2C UBE2D3 UBE2E1 UBE2E3 UBE2G1 UBE3D UBP1 UBR5 UCP2 UGP2 UGT3A2 UGT8 UNC5A UNG UPF3A UPF3B UPK1A UPRT USP28 USP44 USP6NL USP9X UST UTP18 UTP3 VAMP8 VANGL2 VASH2 VAT1L VAV3 VBP1 VENTX VGF VPS37D VRK1 VSNL1 WASF3 WBP11 WDR12 WDR54 WDR72 WDR74 WDR86 WEE1 WFDC2 WSCD1 WWP1 XPO1 XPO4 XPO5 XPR1 XRCC5 YBX2 YEATS4 YTHDC1 YTHDF2 YWHAE ZBED1 ZBED4 ZBED5 ZBTB24 ZBTB3 ZBTB39 ZBTB44 ZBTB46 ZC3H12B ZDHHC19 ZDHHC22 ZDHHC23 ZFAND6 ZFP42 ZIC2 ZIC3 ZIK1 ZMYM2 ZMYM3 ZMYM4 ZNF10 ZNF134 ZNF135 ZNF143 ZNF16 ZNF165 ZNF177 ZNF195 ZNF207 ZNF215 ZNF217 ZNF219 ZNF22 ZNF232 ZNF239 ZNF254 ZNF256 ZNF260 ZNF273 ZNF280C ZNF296 ZNF311 ZNF329 ZNF334 ZNF35 ZNF398 ZNF415 ZNF423 ZNF43 ZNF431 ZNF442 ZNF443 ZNF462 ZNF518A ZNF532 ZNF544 ZNF558 ZNF559 ZNF581 ZNF586 ZNF608 ZNF613 ZNF614 ZNF615 ZNF616 ZNF626 ZNF644 ZNF649 ZNF670 ZNF689 ZNF69 ZNF697 ZNF700 ZNF711 ZNF721 ZNF74 ZNF770 ZNF792 ZNF816 ZNF823 ZNF845 ZNF85 ZNHIT3 ZNRF3 ZSCAN10 ZSCAN16 ZSCAN18 ZSCAN2 ZSCAN31 ZSWIM4 ZSWIM5 ZSWIM7
Column: 41420_2018_91_MOESM3_ESM.xlsx-UP_gene-gene
Caption: when comparing EMSCsp-AC/d2-CSF/d7 with EMSC, we obtained 1879 upregulated and 1456 downregulated genes (Table **S1**)  Table S1

Genes (1244): AAK1 ABCA8 ABHD15 ABI3BP ABRAXAS1 ACADVL ACKR3 ACP2 ACTA2 ACTB ACTG2 ACTN1 ACTN4 ACTR10 ACVRL1 ADAM19 ADAMTS1 ADAMTS5 ADAMTSL5 ADARB1 ADCY6 ADGRA2 ADGRG1 ADGRG6 ADH1A ADM2 ADORA2B AEBP1 AFAP1 AFF3 AGRN AGT AGTR1 AHNAK AHNAK2 AHR AK1 AKAP12 AKT1 ALCAM ALDH1A3 ALDH1L2 ALDH3B1 ALPK2 AMFR ANGPTL2 ANKRD1 ANKRD13A ANTXR1 ANTXR2 ANXA1 ANXA11 ANXA2 ANXA4 ANXA5 ANXA6 AP1M1 AP2M1 AP2S1 APBB3 APCDD1L APOBEC3F APPBP2 APPL2 ARFGAP3 ARHGAP1 ARHGAP10 ARHGAP18 ARHGAP21 ARHGAP23 ARHGAP24 ARHGAP30 ARHGDIA ARHGDIB ARHGEF17 ARID5B ARL16 ARL2BP ARMCX3 ARPC5 ARSJ ASAP1 ASAP2 ASS1 ASXL1 ATF5 ATF6 ATL1 ATN1 ATOSB ATOX1 ATP2B4 ATP5MK ATP6V0E1 ATP8B2 ATP9A ATXN1 AXL B2M B4GALT4 B4GALT7 BACE1 BACE2 BAG3 BCAP29 BCAR3 BCL3 BDKRB1 BDNF BEND6 BGN BIN1 BMI1 BMP1 BMP6 BMPER BMPR2 BPNT2 BST1 BTBD6 BTN2A1 BUD31 C1QTNF5 C1S C5 CA12 CACNB3 CACNB4 CALD1 CALU CAMK2D CANT1 CAP2 CAPN2 CAPNS1 CARS1 CASP4 CAST CATSPER2 CAV1 CAV2 CAVIN1 CBLN3 CBR3 CBX4 CBX6 CCBE1 CCDC80 CCDC85A CCDC92 CCDC97 CCL2 CCM2 CCN1 CCN2 CCND1 CCND3 CCNE2 CCPG1 CCSER2 CD151 CD1C CD248 CD44 CD47 CD58 CD59 CD63 CD68 CD99L2 CDC25B CDC42 CDC42EP1 CDC42EP5 CDH11 CDH13 CDH2 CDH6 CDK19 CDK6 CDKN1A CDKN2A CDKN2B CEBPB CEBPD CEMIP CERCAM CFAP74 CFB CFH CFLAR CHIC2 CHPF CHST15 CHST3 CHSY3 CHURC1 CIB1 CITED2 CKAP4 CLCF1 CLIC1 CLIP1 CLIP4 CLMP CLTB CMKLR2 CMPK1 CNPY4 CNRIP1 CNTNAP1 COBLL1 COL11A1 COL12A1 COL16A1 COL1A1 COL1A2 COL21A1 COL3A1 COL4A1 COL4A2 COL4A5 COL5A1 COL5A2 COL5A3 COL6A1 COL6A2 COL6A3 COL7A1 COL8A1 COL8A2 COLEC12 COMMD3 COMMD9 COPE COPG1 COPZ2 CORO1C CPA4 CPE CPEB2 CPNE1 CPQ CRABP2 CREB1 CREB3L2 CREB5 CRELD2 CRIM1 CRIP1 CRIP2 CRK CROT CRYAB CRYZ CSAD CSAG1 CSAG2 CSAG3 CSNK1D CSPG4 CSRP1 CST3 CSTB CTBS CTDSP1 CTHRC1 CTIF CTSA CTSB CTSK CTSL CUEDC1 CXCL1 CXCL12 CXCL8 CXXC5 CYB5D2 CYB5R1 CYB5R3 CYBRD1 CYP1B1 CYP26B1 CYP4V2 CYTH3 DAB2 DACT1 DACT3 DAP DAZAP2 DBNL DCAF6 DCBLD1 DCN DCTN3 DCUN1D4 DDAH1 DDIT3 DDR2 DDX51 DEGS1 DEPTOR DIPK1A DKK1 DKK3 DLGAP4 DMC1 DNAJB4 DNAJC12 DNASE1L1 DOCK10 DPP7 DPP9 DPYD DSEL DSP DSTN DSTYK DUSP1 DUSP18 DUSP19 DYNC1H1 DYNLT3 DYRK2 DYRK4 EBF1 EBF3 ECM1 ECM2 EDN1 EDNRA EEF1G EFEMP1 EFEMP2 EGFR EGR1 EHBP1L1 EHD1 EHD2 EID2B EIF2S1 ELF4 ELL2 ELN ELOVL1 EMC1 EMILIN1 EMILIN2 EML1 EMP1 EMP3 EMX2 ENC1 ENDOD1 ENG ENPP2 EPAS1 EPDR1 EPS8 ERAP2 ERCC6 ERGIC1 ESM1 EVA1A EVC EXO5 EXT1 EXT2 F2R F2RL2 FAM114A1 FAM120A FAM13B FAM156A FAM156B FAM89A FAM89B FAP FBH1 FBLN1 FBLN2 FBLN5 FBN1 FBN2 FBXO4 FCHO2 FCRLB FERMT2 FGFRL1 FHIP2A FHIP2B FHL1 FHL2 FHOD1 FIBIN FICD FILIP1L FKBP11 FKBP14 FLI1 FLNA FLNC FLRT2 FMC1 FMN2 FN1 FNBP1 FNDC1 FNDC3B FOXC1 FOXD1 FOXS1 FRMD4A FRMD6 FRMD8 FST FSTL1 FSTL3 FTL FXYD5 FYTTD1 FZD1 GADD45A GADD45B GALNT10 GALNT16 GALNT2 GALNT5 GAMT GAPDH GAS1 GAS6 GBA1 GBE1 GBP1 GBP2 GBP3 GDF6 GGA1 GHR GIPC1 GLIPR1 GLIPR2 GLIS3 GLRB GLRX2 GLS GLT8D2 GLTP GMPPA GNA11 GNG10 GNG11 GNG12 GNPDA2 GOLGA3 GOLGA8B GOLIM4 GOLM2 GOLT1B GPER1 GPSM1 GPX7 GPX8 GREM1 GRIPAP1 GRK5 GRN GSDME GSN GSTK1 GSTM3 GSTO1 H2BC12 HACD1 HAPLN1 HCFC2 HECW2 HEG1 HERPUD1 HES4 HFE HHIP HIF1A HLA-B HLA-F HMCN1 HMOX1 HPCAL1 HSPA5 HSPB1 HSPB6 HTRA1 ID2 ID3 ID4 IDS IER3 IFFO1 IFI16 IFI27L2 IFI35 IFI44 IFI6 IFIT1 IFIT2 IFITM3 IFNAR1 IFT20 IGDCC4 IGFBP3 IGFBP4 IGFBP5 IGFBP6 IGFBP7 IKBIP IL10RB IL11RA IL13RA1 IL17D IL18R1 IL1B IL1R1 IL32 IL33R IL6 INHBB INHBE INPP1 INPP5A INPPL1 IRF9 IRX3 IRX5 ISG15 ISG20 ITGA1 ITGA10 ITGA11 ITGA3 ITGA5 ITGA8 ITGAV ITGB1 ITGB1BP1 ITGBL1 ITPRIPL2 JAG1 JAK1 JDP2 JOSD1 KANK2 KAT2B KAZALD1 KCNG1 KCNH6 KCNJ8 KCNK2 KCNMA1 KCTD12 KCTD20 KDELR3 KDSR KIAA0513 KIFAP3 KITLG KLF2 KLF4 KLF6 KLF9 KLHL28 KLHL29 KLHL35 KMT5A KRT10 KRT14 KRT34 KRT80 LAMA4 LAMB1 LAMB2 LAMC1 LAMP2 LARP6 LAYN LCAT LDHA LEPROT LGALS1 LGALS3 LGALS3BP LGALS8 LGMN LGR5 LHFPL6 LIMA1 LIMS2 LIX1L LMCD1 LMF2 LMNA LNPK LONP2 LOX LOXL1 LOXL3 LOXL4 LPAR1 LPP LRP10 LRRC17 LRRC32 LRRFIP1 LTBP2 LTBR LUM LY96 LYPD1 LZTR1 MAB21L2 MACROH2A1 MAGEA12 MAGEA6 MAGED1 MAGT1 MALL MAMLD1 MAN1B1 MAN2A1 MAN2B2 MAP1A MAP1B MAP1LC3A MAP1LC3B MAP3K2 MAP3K20 MAP3K6 MAP4K5 MAP7D1 MARCHF4 MARCHF6 MBNL1 MBNL2 ME1 MED8 MEF2C MEGF6 MEIS2 MEOX2 METRNL MEX3B MFAP4 MFAP5 MFSD1 MGAT1 MGAT2 MGP MIOS MKX MLKL MME MMP1 MN1 MOB3A MOXD1 MPRIP MPZL1 MRPL40 MSH3 MSL3 MSN MSRB3 MSX1 MT2A MTMR11 MUC1 MVP MX1 MXD4 MXRA5 MXRA7 MYADM MYBL1 MYH9 MYL5 MYL9 MYO1B MYO1C MYOF NABP1 NAGK NAP1L5 NAV1 NBL1 NBPF10 NBPF20 NBPF8 NCALD NCAPD2 NCEH1 NCOA7 NDEL1 NDFIP2 NDRG1 NDUFA10 NEK6 NEK7 NENF NEXN NFE2L1 NFIA NFIB NFIC NFIX NFKB1 NFKBIA NGF NIBAN1 NIBAN2 NID2 NIN NIPAL3 NKIRAS2 NLGN1 NLRP8 NMI NMT2 NNMT NPR3 NR2F1 NR2F2 NRBP2 NRP1 NRSN2 NT5E NTF3 NTM NTN4 NUAK1 NUBPL NUCB2 NUCKS1 NUPR1 OAF OCIAD1 OLFML2A OLFML2B OMD OPTN OSBPL5 OSBPL8 OSR1 OSR2 OSTF1 OXTR P3H1 P3H4 P4HA2 P4HB PABIR1 PAK2 PALLD PALM PAM PAMR1 PAPPA PAPSS2 PARP3 PARVA PCBD1 PCDH18 PCK2 PCOLCE PCOLCE2 PCYOX1 PDCD4 PDCD7 PDE1C PDGFC PDGFRA PDGFRB PDGFRL PDIA5 PDZRN3 PEA15 PEAR1 PENK PFDN5 PFKP PGBD3 PHACTR2 PHLDA3 PHLDB2 PI16 PICALM PIEZO1 PIGH PIK3CA PIK3IP1 PIP5K1C PITRM1 PITX1 PKM PLA2G15 PLAC9 PLAGL1 PLAT PLAU PLAUR PLCB1 PLCD3 PLCE1 PLEKHF1 PLEKHG4 PLIN3 PLK2 PLOD1 PLOD2 PLOD3 PLP2 PLPP3 PLPPR2 PLPPR4 PLSCR3 PLSCR4 PLXNA3 PLXNB2 PMM1 PMP22 PNMA2 PODN POFUT1 POGLUT3 POLR3GL POPDC1 POPDC3 POSTN PPFIBP1 PPHLN1 PPIC PPM1M PPP1R15A PPP1R18 PPP1R3C PPP3CC PPP6R2 PRAF2 PRDM8 PRKAA1 PRKCA PRKD1 PRMT2 PRNP PROS1 PRR14 PRR16 PRRX1 PRRX2 PRSS23 PRSS35 PRSS53 PSMC1 PSMD12 PSMD5 PTGER2 PTGIS PTGS1 PTGS2 PTPRM PTTG1IP PTX3 PURA PVR PXDN PYGB QRFPR QSOX1 RAB11FIP5 RAB22A RAB31 RAB32 RAB40B RABAC1 RABGAP1 RABGEF1 RAI1 RALB RAPH1 RARA RARB RASSF1 RAX2 RBFOX2 RBMS1 RBMS2 RCAN1 RCN1 RCN3 RECK RECQL RERG RFNG RFTN1 RFTN2 RGL1 RGMB RGS10 RGS4 RGS5 RHBDF1 RHOB RHOBTB3 RHOC RHOG RHOJ RIC8A RIN2 RIPOR1 RNASE4 RNASEL RNF213 RNH1 RO60 ROCK1 ROCK2 RPS6KA2 RPS6KA3 RPS6KA4 RRAS RRBP1 RTL8C RUNX1T1 RUNX2 RUSC2 S100A10 S100A11 S100A13 S100A16 S100A3 S100A4 S100A6 S1PR3 SAMD9 SAMD9L SBDS SBSPON SCARA3 SCARF2 SCCPDH SCD5 SCG2 SCML1 SCRG1 SCRN1 SDC2 SDF4 SEC22B SEC23A SEC31A SEC61A1 SELENOM SEMA3C SEMA5A SERF2 SERINC1 SERINC3 SERPINA3 SERPINB2 SERPINB6 SERPINE1 SERPINE2 SERPINH1 SERTAD1 SERTAD2 SERTAD4 SFRP4 SGCD SGSH SH2B3 SH2D4A SH3BGRL3 SH3GLB1 SH3KBP1 SH3PXD2A SH3RF1 SHC1 SHROOM4 SIAH2 SIDT2 SIL1 SIRPA SIT1 SIX1 SLC10A3 SLC16A3 SLC1A4 SLC1A5 SLC20A1 SLC22A4 SLC25A28 SLC25A43 SLC2A10 SLC2A4RG SLC30A7 SLC35B3 SLC35G2 SLC38A10 SLC38A2 SLC4A4 SLC6A9 SLC7A5 SLC9A1 SLFN11 SLIT2 SLIT3 SMAD3 SMAD6 SMAP2 SMARCA2 SMARCD3 SMPD1 SMPDL3A SMYD2 SNAI2 SNTB2 SOAT1 SORBS3 SP100 SPARC SPATA20 SPATS2 SPHK1 SPOCD1 SPOCK1 SPOP SPPL2A SPRYD3 SPSB1 SPTAN1 SPTBN1 SPTLC1 SRGAP1 SRGN SRPRA SRPRB SRPX SRPX2 SRR SRXN1 SSPN ST3GAL5 ST7 STAMBPL1 STARD5 STAT1 STAT2 STAT6 STC2 STING1 STK32B STK38 STN1 STOM STX11 STX12 STXBP6 SULF1 SULF2 SULT1A1 SULT1E1 SUMF2 SUN2 SURF4 SUSD6 SVEP1 SVIL SYBU SYDE1 SYNC SYNJ1 SYNJ2 SYPL1 SYT15 SYTL2 SYTL4 TACC1 TAF13 TAGLN TAGLN2 TANC1 TAOK1 TAPBP TBC1D2 TBC1D2B TBC1D9 TBC1D9B TBX15 TBX18 TCAF1 TCEA2 TCIRG1 TDP1 TENT5A TES TEX2 TEX261 TFAP2A TFPI TFPI2 TGFB1I1 TGFB3 TGFBI TGFBR2 TGFBR3 TGM2 THBD THBS1 THBS2 THBS3 THRA THY1 TICAM1 TICAM2 TIMP1 TIMP2 TIMP3 TK1 TLN1 TM4SF1 TMBIM1 TMED9 TMEM109 TMEM117 TMEM119 TMEM17 TMEM175 TMEM214 TMEM43 TMEM47 TMEM50B TMEM54 TMEM9B TMSB10 TMX3 TMX4 TNC TNFAIP1 TNFAIP6 TNFRSF11B TNFRSF12A TNFRSF1A TNFSF4 TNPO1 TNS1 TOR1AIP2 TOR1B TP53INP2 TPBG TPD52L2 TPI1 TPM1 TPM2 TPM4 TRAK1 TRAK2 TRAM2 TRIB3 TRIM13 TRIM4 TRIM5 TRPC6 TSC22D3 TSHZ1 TSPAN5 TSPO TTC14 TTC3 TTPAL TUBB6 TUFT1 TWIST1 TXNIP TXNRD1 TYW3 UAP1 UBASH3B UBC UBE2Z UGCG UGDH UGGT1 UGGT2 UHMK1 ULBP1 ULBP2 VAMP3 VAMP4 VASN VCAM1 VCAN VEGFA VEGFC VGLL3 VIM VKORC1 VPS16 WARS1 WDR13 WDR26 WIPF1 WIPI1 WLS WNT2 WNT2B WNT5A WNT5B XPNPEP3 XTBD1 YAF2 YIF1A YIPF5 ZBTB4 ZCCHC24 ZDHHC1 ZEB2 ZFAND2A ZFAND2B ZFHX3 ZFHX4 ZFP36 ZHX3 ZIC4 ZMAT3 ZMYND11 ZNF148 ZNF25 ZNF394 ZNF469 ZNF503 ZNF549 ZNFX1 ZNHIT1 ZSWIM8 ZYX
Column: 41420_2018_91_MOESM3_ESM.xlsx-DOWN_gene-gene
Caption: when comparing EMSCsp-AC/d2-CSF/d7 with EMSC, we obtained 1879 upregulated and 1456 downregulated genes (Table **S1**)  Table S1

Paper: PMC6102276
